Paper: PMC9881334
Source: Rummagene, which extracts columns of genes from supplementary tables. Genes are given as human symbols even where the study used another organism, and not in the table's order.

Column: 13256_2023_Article_3755.nxml--HLA-A
Caption: leukocyte antigen (HLA) and environmental factors. In the present case, as demonstrated in Table **2**  The HLA type in the present patientHLA-BHLA-CHLA-DRB1HLA-DRB3/4/5HLA-DQA1HLA-DQB1HLA-DPA1HLA-DPB1
Genes (7): HLA-C, HLA-DRB1, HLA-DPA1, HLA-DPB1, HLA-DQA1, HLA-DQB1, HLA-B
